Source: Rummagene, which extracts columns of genes from supplementary tables. Genes are given as human symbols even where the study used another organism, and not in the table's order.

Genes (25): DEFB112, RALGAPA1, TIMM23B, CDH9, KMT2B, KCTD16, NTM, AMBP, SLC6A15, PDE4D, ZNF516, RTP2, NRXN1, STK33, PRKCE, CARHSP1, TF, CSMD3, CDH2, HP, RSPO3, ARAP2, ALB, COMMD3-BMI1, FN1
Column: 12916_2017_973_MOESM11_ESM.xlsx-Recurrent_integration_txt-STable6_Transcripts_with_recurrent_HBV_integration
Caption: 18 of them were detected in both tumor and non-neoplastic liver tissue (Additional file **11**)  Transcripts with recurrent HBV integration. (XLSX 50 kb)

Genes (344): TRMT10A, PGBD2, CHRFAM7A, HDDC2, MOS, NBAS, SMAD3, PSG4, OMA1, CARHSP1, AJAP1, PCDH9, RALGPS1, STK31, FSD1L, DACT2, CDH9, TAAR9, ABCB8, CDKN2C, DDX55, RSPO3, TCF7L2, CNTN4, NYAP2, TIMM23B, TSHZ3, CDH18, GJB7, TUSC1, ABCB7, HAS2, VCX, PROKR2, SYCE1, PDK4, NCAM2, DEFB112, NKAIN3, PAPSS1, ZSWIM2, CIT, FAM174A, PTPRM, SPATA16, ZNF300, KRTAP4-9, EPHA10, RGS17, CHRM3, CCNA2, GPRIN3, MYL1, SLITRK1, CRYBB2, GLDN, FAT1, FBXW11, SYNE1, ING2, CDC27, OR5M1, AMBP, FBXO28, GZMB, RIPOR2, MAGI2, ZNF595, SERBP1, SERPING1, TMPRSS13, KIF21A, TMEM167A, SEC24D, KMT2B, GCFC2, TAGLN, GLI3, FGF3, EWSR1, ANO4, ABL2, FAXC, MRO, ZNF516, KCTD16, C1orf141, GPC5, ZRANB3, TF, P3H2, MSRB3, CSF3R, GYS2, RIPPLY2, ZBED11, PDE3A, DLG2, ELFN2, PRKG1, MAML3, WDR72, GLUL, LRRIQ3, TTR, KCNH5, IGFBP4, RBPMS2, CYRIA, NLGN4X, NEBL, NOVA1, HSP90AB1, ZSWIM6, RBL1, ACKR5, GBA3, TCF4, DLGAP1, ADAMTS8, ACACB, LARP1B, RALGAPB, NTM, FAM9C, GLDC, GPM6A, CLU, ZNF804B, ST8SIA4, NRF1, SHISAL1, TOB2, DIPK2A, AGBL4, TLR4, MAPKAPK3, SOX4, EFNA5, CLMP, SLC13A2, BCL11B, ADA2, CFH, ODF2L, TOX3, AKTIP, HYDIN, STK32B, RORC, APOH, HIBCH, PRDM9, DNM3, EOGT, DAP3, WWOX, CYP3A5, COXFA4, LAMA2, MRPS15, PIBF1, KCNJ2, DSTYK, MAGI3, SLCO1B3, NOA1, UNC5B, JARID2, POLR3A, NECTIN3, PIEZO2, TERT, YWHAE, EHBP1, EIF4G3, GBE1, ZNF800, STK33, FRAS1, RASGRF2, MRPL47, MLLT3, DYRK2, CANX, TMX4, COP1, KCNIP4, CALR, SUB1, NIPAL2, MICAL3, IQGAP2, ZNF486, FLT1, MCC, GPR37L1, VGLL3, KLHL4, TENT5A, CPS1, MITF, EXOC6, HOPX, RHOT1, ATP9B, BPNT2, PTMS, HSP90B1, SLC25A26, LY6H, ARHGAP42, UBE2D3, MYBL1, ARID2, EIF5AL1, EFCAB13, ALB, GABRB2, MAFB, BRINP3, PKIA, SLITRK6, HPD, BAZ2A, ATXN1L, PDGFD, SHLD2, ANKRD66, FRMD4B, RALGAPA2, PPP2R2C, MEGF9, MLANA, GRM8, CYP2F1, ACADVL, DDX3Y, HSD17B6, A2M, CHRNA7, FN1, PID1, PDE4B, PDE4D, PIAS2, OPN4, TNPO3, RC3H1, SRA1, ALDOB, NEGR1, QKI, SERPINF2, BBS9, COLEC12, ANKIB1, NBEAL1, PRKCE, NRXN1, RBFOX2, SLC6A15, PPARG, RPIA, DYNC2H1, SUCLG2, FARP1, IGF2BP2, SUGCT, SRSF1, ARAP2, GTF3C2, TUSC3, HDAC9, SORCS2, CLVS1, HNRNPK, ITGAE, ANO3, HP, CDH2, SUZ12, XYLB, GABARAPL2, DIAPH3, ZNF474, APOA2, IFT81, SMKR1, OGFRL1, RTP2, DMAC1, RNF24, PCSK5, ARPP19, DUSP22, ZSCAN31, CCNH, MAGEB2, CRPPA, FUBP3, MAP4K4, TLK1, MC5R, TRIM24, TMEM87A, SULT1B1, CAMK1G, TSHZ2, UBB, CSMD3, ZNF251, TNFSF14, HSP90AA1, SMYD1, NRG1, SPINK8, SMIM13, ASXL3, CFAP57, KCNT2, KIAA1217, MAML2, ABCA4, PEX12, HPSE2, SEMA6B, GALNTL6, EIF2B1, CTNNA3, GOLGA6C, ITGA6, OPCML, FGA, GOPC, ZMYND11, GOLGA8K, PPP2CA, OLFM3, UBE3A, HTR2C, SH2D4B, NUP35, CNTNAP2
Column: 12916_2017_973_MOESM9_ESM.xlsx-Normal_integration_sites_txt-Unnamed_2
Caption: HBV integration sites for non-neoplastic liver and tumor tissues are listed in Additional file **9**  HBV integration sites identified in Mount Sinai cohort. (XLSX 64 kb)

Genes (608): CLSPN, PCDH1, FERMT2, CHN1, GSTA1, SFXN2, TP53TG3C, RPLP1, HSD17B4, NATD1, PROSER3, C3, EPHA3, TLE4, RALYL, RAPGEF5, CD96, EXOC6, FGF12, RPS24, MANBA, DLG2, AMBP, PPP1R3F, TRAPPC10, TANC2, ATG16L1, CHST11, FGB, CELA3A, CLTC, ADH5, ERCC6L2, AHSG, CRBN, CYP3A4, KCNE4, FGF14, HECW1, WWOX, LY6E, FRZB, ULK4, FOXK1, FSCB, EDF1, SCN3B, G6PC1, XIAP, GC, MYO16, COX7C, KLHL5, YPEL4, MRPS30, CERKL, CLDN34, GALNTL6, POU2AF2, NAALADL2, ASTN2, L3MBTL4, NLRP5, CCDC69, FBXL7, CCNE1, CDK13, TPST2, SHISA9, RB1CC1, GBA3, ARID5B, DNAH6, ALG10B, FKBP14, TEKT3, MYOM1, AGBL4, SOX5, WDR72, TGFBR2, OR52N1, MLANA, SELENOP, ERC1, OR4B1, TMEFF2, ADGRF1, IDI2, STK32B, TAFA2, ICOS, CERS6, APOE, CEMIP2, PLG, MREG, PIGR, AKR1C4, SRGAP1, KCNJ3, BID, AKAP6, SAMD9, DMRT2, APOC4, NPIPA8, CAT, CCNG2, DCHS2, FAM171A1, CABP7, GAS2, EPS8, EVPL, RPL30, SPP2, PPWD1, WFDC12, ANKS1B, TFCP2L1, NELL2, CLMP, RGS6, KITLG, HCN1, RELN, FYB1, MMP16, ABCC2, KIRREL3, TENT5C, UQCC1, SECISBP2L, KCTD8, UPB1, ASPSCR1, RNASE2, SERPING1, THPO, MKKS, IGF2R, ALB, CCDC93, IRAK1BP1, SLC1A3, HELT, ZNF507, DOK6, HNRNPD, MIMS2, CDH12, MACROD2, COPA, NMBR, SYTL3, VIRMA, DLC1, TNS3, SMARCAL1, BTBD3, TBC1D23, MIPEP, PDE4D, OR11H12, UTP20, LYZ, ZNF595, PTCHD4, DISP1, GDA, LIMS3, KCND2, NOCT, CYP4A11, FAM3B, CENPF, FGG, MRFAP1, SFRP2, FHIT, HSDL2, PACS1, FUBP3, NOC3L, SPECC1, EPHB2, IPMK, BPHL, ITFG2, MT1E, SERPINA1, SLC30A1, ZFP36L1, ARAP2, MED28, RAB29, CDCA7, PNPLA4, PLOD2, VIPR1, UBE2E2, NCALD, FAM222B, TP53TG3D, MAGI1, TP53TG3, PDE8A, PIM1, SH2D4B, MFSD11, VKORC1L1, CRYL1, ST6GAL2, SLBP, TTL, DPP10, RGPD6, SLC24A3, ANHX, BPNT2, SRRM2, SUMO1, SYNRG, CSF1R, CNTRL, ERFE, CDH1, GALNT9, TERT, LAPTM4A, RGS12, CNDP2, HSF2BP, SERPINF2, RBP4, RAD51B, CDK14, ATF7IP, TMEM132D, TRHDE, AGO1, SLCO1B1, ACTL6A, WDR70, LEPR, ZP4, DSCAM, PGBD2, ANGPT1, ELK3, ZNF331, NAP1L1, DIAPH3, GBP4, HLA-B, EPHA7, CYP2C8, TPSD1, NABP1, ZNF516, CENPU, KCNV1, KIF16B, CXCL16, DOK5, PLD5, GRIN3A, PLPPR1, PDE10A, EXOC4, IRF4, GSTA5, FMN2, AFF3, PIK3R1, SUCLG2, BAG5, OR5H1, TRPS1, BCL11B, KCNIP4, BMP5, ROBO2, LRRC10, TFPI2, ZNF600, TTR, CLINT1, TRAPPC9, VRK2, GPC6, MTFP1, DIPK2A, BATF2, RIMS1, GCFC2, ADH1B, CCNT1, DAB1, NDUFV1, CHMP5, PRR20E, FAM81A, TSHZ1, SLITRK6, CWH43, DYM, TFPI, RPL37A, CHD2, RALGAPA2, CHL1, LGR5, ARHGAP12, EYS, TCERG1, ITIH4, RBFOX2, PLS1, CALN1, ANXA4, CLDN10, TASL, TSHZ2, DPY19L2, RPS6KC1, STMND1, KCTD12, IFTAP, RFK, ADIPOR2, PCDH7, PSMB7, NALCN, ZNF292, KLHL4, USP40, HNMT, GMFB, POM121L12, CLNK, CFH, CPA6, PDE7B, TMEM106C, ACSM2A, PHKB, DCLK2, RYR2, SKA1, MAP1LC3B2, SEMA5A, SOSTDC1, ESRP2, ZNF479, KHDRBS3, KCNH1, ST6GALNAC5, PLAAT1, KCNC2, CDK2AP1, RBM27, CES1, HMGCS2, RXRA, ITFG1, NUP214, DOCK10, MYH13, A2M, ARL4C, SLC24A2, WDR93, TRIM21, PCDH18, SLC10A2, MAP10, NUDT12, TDO2, MED30, TLR3, CNOT2, TMEM17, SORD, EPHA4, TRIM3, SDHAF3, IL6R, SLC16A11, CABIN1, UGT2B10, UNC5B, KMT2C, B4GALNT3, ZNF254, ITIH5, DHRSX, CWF19L2, SLC35F1, VIPR2, RP1, NPY2R, NECAB1, ZC3H15, ATRNL1, KCNU1, PPP2R2B, OAZ2, ATPSCKMT, UVSSA, GDPD4, FGGY, CEBPA, GPATCH2, TFAP2A, GRAMD1C, CNTNAP2, EIF3J, TMX3, TASP1, RHBG, AOAH, CBLN1, SLC71A1, FOXA1, DNAH5, BHMT, LARP4B, UGT2B7, CLDN17, ATF1, C6, DLG1, CERS4, TMEM61, THRB, TPK1, HTRA3, CYP3A5, UGT2A3, SLC8B1, TOX, ZNF365, ARX, PLEKHG7, NFIB, SLC16A7, PIK3C2G, SYNDIG1, FN1, CA8, ACTRT1, HABP2, ORMDL3, TRIML2, S100A9, DAAM2, PSAT1, SEMA3C, KIAA0319L, PBLD, ZNF546, KCNK9, EIF4G2, FANK1, HS3ST3A1, EHBP1L1, ERCC4, CLU, BHMT2, SYT4, OR8B3, TMTC1, LRRN1, FAM110C, EVPLL, KCNAB1, NUDT19, ITGA11, HSFY2, SERPINA4, COBL, MTIF2, PLEKHG4B, EPHA6, HPD, RPL5, GTF2I, INPP4B, SYF2, OPCML, TF, GPC5, BPTF, C1R, ST6GALNAC3, CCDC71L, SLC45A1, PGCKA1, PTPRD, MEMO1, ZNF519, TERF2IP, CLASP2, KMT2B, ABCC9, MAP1LC3B, SLC6A15, BCL2, UNC13B, ESR1, VPS54, APOA2, ZNF775, SERBP1, ALDH8A1, MYO1D, PPIP5K2, ANXA3, HAO2, PARD6G, BBS10, NUP153, ZNF804B, RASD1, CTNND2, NEGR1, FRA10AC1, ZNF629, GAS7, NBEA, ZRANB3, GBP7, ENTREP1, SPATS2L, SERPINA10, BRINP1, OR9Q1, FRG2B, H1-1, MED13L, SHROOM3, SPIRE2, GPR141, DPP6, CYP2C9, IGFBPL1, MMRN1, CNOT1, NPHS1, ATP11B, CNTN6, MYOZ1, PDE3A, ASGR2, TFAP2C, DCAF5, CDH4, RGS3, NPAS3, RIMS2, AKAP9, HTR1B, SNTG1, SLCO4C1, TMEM37, FNDC3B, ST18, UNC79, DEPTOR, MEIS1, CTLA4, KCNT2, ESRRG, SH3RF2, CDK15, CPS1, PLIN2, ADRA1A, FYB2, CHRM3, OR13G1, TRDN, MGST1, SCIN, GUCY1A2, GFRA3, AGBL1, ANKRD30BL, LINGO1, UBE2V2, ANKRD46, TTLL5, CSMD3, WDR74, RARRES2, SLCO1B3, UNC5D, CYP2J2, FAM13A, HS6ST3, VPS13B, NRIP1, TUBGCP3, TEX10, STAU1, SNCAIP
Column: 12916_2017_973_MOESM14_ESM.xlsx-Normal_integration_sites_BGI_tx-Unnamed_2
Caption: respectively. Individual HBV integration sites identified in these dataset are listed in Additional file **14**  HBV integration sites identified in BGI, TCGA, and ICGC cohorts. (XLSX 92 kb)

Genes (26): NTNG2, SECISBP2L, SCAI, ATXN1, KL, SEH1L, CDC27, AP4E1, YLPM1, TSPAN10, CSMD1, SLC46A2, SCN9A, ITPR1, HOXA7, BACH2, MAGI2, SETBP1, COL21A1, FLNC, PDPR, GRIN3A, GATA2, TRIM9, RANBP17, LARGE1
Column: 12916_2017_973_MOESM23_ESM.xlsx-High_fibrosis_somatic_mutation-Unnamed_2
Caption: the recurrence groups of low and high liver fibrosis, respectively (Fig. 6d, Additional file **23**)  Pathogenic somatic mutations biased in tumor recurrence group. (XLSX 10 kb)

Paper: PMC5719570
